Gene lists read by software from the paper's tables and supplementary files (Rummagene). Names were converted to human gene symbols, whatever the organism studied; row order is not kept.

Genes (8): F7, ATP5PF, F5, F3, F2, F9, F10, F8
Column: ic5c01740_si_001.pdf-7-Unnamed_0

Genes (6): F9, F7, ATP5PF, F8, F5, F10
Column: ic5c01740_si_001.pdf-9-F3

Genes (10): F9, F8, F2, F11, F5, F10, ATP5PF, F3, F7, F12
Column: ic5c01740_si_001.pdf-10-Unnamed_0; ic5c01740_si_001.pdf-14-Unnamed_0; ic5c01740_si_001.pdf-16-Pd2

Paper: PMC12308788
